Paper: PMC11548429
Gene lists read by software from the paper's tables and supplementary files (Rummagene). Names were converted to human gene symbols, whatever the organism studied; row order is not kept.

Column: polymers-16-03062.nxml-Table_2-Formulation_Code
Genes (5): F5 F7 ATP5PF F3 F2
